Paper: PMC10996668 (part 6 of 7)
Source: Rummagene, which extracts columns of genes from supplementary tables. Genes are given as human symbols even where the study used another organism, and not in the table's order.

Column: media-18.xlsx-SuppTable15a_Exc_findMarker-Gene
Genes (2157): AACS, ABAT, ABCA10, ABCA5, ABCA9, ABCC3, ABCC4, ABCC8, ABCC9, ABHD2, ABHD3, ABHD6, ABI1, ABI2, ABI3BP, ABLIM1, ABLIM3, ABO, ABTB3, ACACA, ACAP2, ACO1, ACOT11, ACSS2, ACTN1, ACTR3B, ACVR1C, ACVR2A, ADAM10, ADAM12, ADAM17, ADAM22, ADAM23, ADAMTS12, ADAMTS16, ADAMTS17, ADAMTS19, ADAMTS3, ADAMTS6, ADAMTSL1, ADAMTSL3, ADARB2, ADCY1, ADCY2, ADCY5, ADCY8, ADD2, ADD3, ADGRA1, ADGRB3, ADGRF5, ADGRL2, ADGRL3, ADGRV1, ADK, ADRA1A, ADRA1B, ADTRP, AEBP2, AFDN, AFF1, AFF2, AFF3, AGAP1, AGBL4, AGTPBP1, AHRR, AIG1, AK5, AKAP1, AKAP12, AKAP13, AKAP5, AKAP6, AKAP7, AKAP9, AKT3, ALCAM, ALDH1A1, ALDH1A2, ALK, ALS2, AMOTL1, AMPH, AMZ1, ANAPC10, ANK1, ANK2, ANK3, ANKMY2, ANKRD10, ANKRD12, ANKRD13A, ANKRD18A, ANKRD26, ANKRD27, ANKRD30B, ANKRD30BL, ANKRD33B, ANKRD36C, ANKRD44, ANKRD55, ANKRD62, ANKS1A, ANKS6, ANO10, ANO3, ANO4, ANO5, ANO6, ANTXR1, ANTXR2, ANXA1, ANXA4, ANXA5, AOPEP, APBA1, APBA2, APBB2, APC, APLP2, APP, APPL2, ARAP2, ARB2A, ARFGEF2, ARFGEF3, ARGLU1, ARHGAP10, ARHGAP12, ARHGAP15, ARHGAP18, ARHGAP20, ARHGAP21, ARHGAP22, ARHGAP24, ARHGAP26, ARHGAP28, ARHGAP29, ARHGAP32, ARHGAP44, ARHGAP6, ARHGEF10L, ARHGEF28, ARHGEF3, ARHGEF4, ARID1B, ARID5B, ARL15, ARL4A, ARMC2, ARMC9, ARMH4, ARNT2, ARPP19, ARPP21, ARRB1, ARSJ, ART3, ASAP1, ASAP2, ASIC2, ASPH, ASRGL1, ASTN2, ASXL3, ATE1, ATF2, ATF6, ATG5, ATG7, ATP10A, ATP1B1, ATP2B1, ATP2B2, ATP2C2, ATP5F1E, ATP6V1H, ATP8A1, ATP8B1, ATRNL1, ATXN1, ATXN7L1, AUTS2, B3GALT2, B3GALT5, B3GAT2, B3GLCT, B4GALNT3, BAALC, BACE1, BACE2, BACH1, BACH2, BAIAP2, BAIAP3, BARD1, BARX2, BBS7, BBS9, BCAP29, BCAR3, BCAS1, BCAS3, BCAT1, BCL11A, BCL11B, BCL2, BCL2L13, BCL7C, BDNF, BICC1, BICD1, BICDL1, BLTP1, BMAL2, BMERB1, BMP2K, BMPER, BMPR1B, BMPR2, BRAF, BRI3BP, BRINP1, BRINP2, BRINP3, BTBD3, BTBD9, BTNL9, C10orf90, C12orf42, C14orf132, C14orf39, C19orf12, C1GALT1, C3orf70, C4orf50, C8orf34, C9orf72, CA10, CAB39L, CABLES1, CABP1, CACHD1, CACNA1A, CACNA1B, CACNA1C, CACNA1E, CACNA1G, CACNA1I, CACNA2D1, CACNA2D3, CACNB2, CACNB4, CACNG2, CACNG3, CADM1, CADM2, CADM3, CADPS, CADPS2, CALCRL, CALD1, CALM1, CALM2, CALN1, CALY, CAMK1D, CAMK2A, CAMK2B, CAMK2D, CAMK2G, CAMK2N1, CAMK4, CAMKK1, CAMKK2, CAMKMT, CAMTA1, CAP2, CAPN7, CAPS2, CARD11, CARMIL1, CARNMT1, CASD1, CAST, CATSPER2, CATSPERB, CBLB, CBLN2, CCBE1, CCDC14, CCDC144A, CCDC146, CCDC171, CCDC175, CCDC3, CCDC50, CCDC68, CCDC7, CCDC80, CCDC85A, CCDC88A, CCDC88C, CCDC91, CCK, CCND3, CCNH, CCNI, CCNY, CCNYL1, CCSER1, CCSER2, CD163L1, CD200R1L, CD36, CD53, CDC14A, CDC14B, CDC40, CDC73, CDCP1, CDH10, CDH11, CDH12, CDH13, CDH18, CDH2, CDH20, CDH22, CDH4, CDH6, CDH7, CDH8, CDH9, CDHR3, CDIN1, CDK14, CDK17, CDK18, CDK19, CDK6, CDK8, CDKL2, CDKL5, CDR2, CDS2, CELF1, CELF2, CELF4, CEMIP, CEMIP2, CENPC, CENPP, CEP112, CEP126, CEP162, CEP164, CEP192, CEP43, CEP63, CEP70, CEP85L, CERS4, CERS6, CFAP161, CFAP221, CFAP299, CFAP46, CHD6, CHD9, CHGA, CHL1, CHN1, CHODL, CHRM2, CHRM3, CHRNA7, CHST1, CHST11, CHST15, CHST8, CHSY3, CIT, CLASP1, CLEC2L, CLIC5, CLIP2, CLMN, CLMP, CLSTN2, CLTCL1, CMC1, CMSS1, CMTM8, CNGB1, CNIH3, CNKSR3, CNNM1, CNR1, CNTN3, CNTN4, CNTN5, CNTN6, CNTNAP2, CNTNAP3, CNTNAP3B, CNTNAP4, CNTNAP5, COBL, COBLL1, COL11A1, COL12A1, COL19A1, COL21A1, COL22A1, COL24A1, COL25A1, COL26A1, COL27A1, COL5A2, COL6A1, COL8A1, COL9A1, COX7A2L, CPE, CPED1, CPLX2, CPNE4, CPNE5, CPNE7, CPNE8, CPNE9, CPSF6, CPVL, CRACD, CRACDL, CRADD, CRB1, CREB3L2, CREB5, CREG2, CRHR2, CRIM1, CRTAC1, CRTC3, CRYL1, CRYM, CSGALNACT1, CSMD1, CSMD3, CTBP2, CTDSPL, CTNNA2, CTNNA3, CTNNAL1, CTNNB1, CTNNBIP1, CTNND1, CTTNBP2, CUBN, CUX1, CUX2, CXXC4, CXXC5, CYP46A1, CYTH1, DAB1, DAB2IP, DACH1, DAPK1, DAPK2, DAPL1, DCAF6, DCBLD2, DCC, DCHS2, DCLK1, DCLK2, DCX, DDAH1, DDR2, DECR1, DENND11, DENND1B, DENND2B, DENND4C, DENND5A, DERA, DESI2, DGKA, DGKB, DGKD, DGKG, DGKH, DGKI, DGKZ, DIAPH2, DIAPH3, DIP2A, DIP2B, DIPK2A, DIRAS2, DIXDC1, DKK2, DKK3, DLC1, DLG1, DLG5, DLGAP1, DLGAP2, DLGAP4, DMD, DMXL2, DNAH14, DNAH6, DNAH7, DNAJC1, DNAJC5G, DNAJC6, DNER, DNM2, DNM3, DOCK1, DOCK10, DOCK11, DOCK2, DOCK4, DOCK5, DOCK9, DOK5, DOK6, DOP1A, DOP1B, DPF3, DPH6, DPP10, DPP4, DPP6, DPY19L1, DPY19L2, DPY19L3, DPYD, DPYS, DPYSL3, DSCAM, DSCAML1, DSEL, DST, DTNA, DTNB, DTWD1, DYNC1H1, DYNC1I1, DYNC1I2, DYNLL1, DYRK2, DYSF, DZIP1, ECE1, EDA, EDIL3, EEF1A1, EEIG2, EEPD1, EFHD2, EFNA5, EFNB2, EFR3A, EGFR, ELAPOR1, ELAPOR2, ELAVL2, ELAVL4, ELK3, ELL2, ELOVL5, ELOVL7, EMB, EML1, EML5, EML6, ENC1, ENOX1, ENSA, ENTPD3, ENTREP2, EPB41, EPB41L1, EPB41L2, EPB41L3, EPB41L4A, EPB41L4B, EPB41L5, EPHA3, EPHA4, EPHA5, EPHA6, EPHA7, EPHB2, EPHB6, EPN2, EPS15, EPS8L2, ERBB4, ERC1, ERC2, ERCC6L2, ERG, ERN1, ESR1, ESRRG, ETV1, ETV5, EVI5, EVL, EXD3, EXOC4, EXOC6B, EXPH5, EXT1, EXTL3, FAIM2, FAM110B, FAM135B, FAM13A, FAM13C, FAM163A, FAM171A1, FAM171B, FAM3C, FAM78B, FAM81A, FAM89A, FAP, FAR2, FARP1, FARP2, FARS2, FAT1, FAT3, FBH1, FBN1, FBXL17, FBXL2, FBXL7, FBXO16, FBXO34, FBXW7, FBXW8, FCHSD2, FDFT1, FER, FER1L6, FERMT2, FEZF2, FGD4, FGD6, FGF1, FGF12, FGF2, FGFR1, FGFR1OP2, FHIP1A, FHIT, FHOD3, FIGN, FILIP1, FILIP1L, FKBP5, FLNB, FLRT2, FLT3, FMN1, FMN2, FMNL2, FMNL3, FNBP1L, FNDC3A, FNDC3B, FOCAD, FOXN3, FOXO1, FOXO3, FOXP1, FOXP2, FRAS1, FREM3, FRMD3, FRMD4A, FRMD4B, FRMD5, FRMD6, FRMPD4, FRRS1L, FRY, FRYL, FSHR, FSTL4, FSTL5, FUT8, FUT9, FXYD6, GAB1, GAB2, GABBR2, GABRA1, GABRA2, GABRA5, GABRB1, GABRB2, GABRG1, GABRG2, GABRG3, GAD1, GAD2, GALNT1, GALNT10, GALNT13, GALNT14, GALNT16, GALNT17, GALNT18, GALNT2, GALNT7, GALNTL6, GAN, GAP43, GAREM1, GARNL3, GARRE1, GAS2, GAS2L3, GAS7, GASK1B, GBE1, GCC2, GDA, GDPD5, GFOD1, GFPT2, GFRA1, GFRA2, GHR, GK, GLCCI1, GLCE, GLDC, GLIPR1, GLIS1, GLIS3, GLP2R, GLRA2, GLRA3, GLRB, GMDS, GMPS, GNA13, GNA14, GNAL, GNAO1, GNAS, GNB4, GNG2, GNG4, GNG7, GNPTAB, GOLGA8A, GOLIM4, GOLM1, GPATCH2, GPATCH8, GPC5, GPC6, GPD2, GPHN, GPM6A, GPM6B, GPR137B, GPR137C, GPR155, GPR158, GPR161, GPR63, GPRIN3, GRAMD2B, GRB14, GREB1L, GREM2, GRIA1, GRIA2, GRIA3, GRIA4, GRID1, GRID2, GRIK1, GRIK2, GRIK3, GRIK4, GRIN2A, GRIN2B, GRIN2D, GRIN3A, GRIP1, GRK3, GRM1, GRM3, GRM4, GRM5, GRM7, GRM8, GSAP, GSE1, GSG1L, GSTA4, GSTO2, GUCY1A1, GUCY1A2, GULP1, GXYLT2, GYS1, HABP4, HCN1, HCRTR2, HDAC4, HDAC9, HECW1, HERC1, HERC4, HGF, HHAT, HIBCH, HIP1, HIPK2, HIVEP1, HIVEP2, HIVEP3, HLF, HMGCLL1, HMGCR, HMGCS1, HMGN3, HNMT, HOMER1, HOMER2, HOPX, HPCAL1, HPSE2, HRH1, HRH2, HRK, HS3ST1, HS3ST2, HS3ST3B1, HS3ST4, HS3ST5, HS6ST3, HSP90AB1, HSPA4L, HTR1E, HTR2A, HTR2C, HTR7, HUS1, HYCC1, HYDIN, IDS, IFT88, IGDCC3, IGSF11, IGSF21, IL12RB2, IL1RAP, IL1RAPL1, IL1RAPL2, ILDR2, IMMP2L, INPP4B, INPP5A, INPP5F, INSR, INSYN2A, INSYN2B, INTS12, INTS6L, IPCEF1, IPO5, IQANK1, IQCJ-SCHIP1, IQSEC1, IRAG2, IRAK1BP1, ITFG1, ITGA11, ITGA4, ITGA7, ITGA8, ITGA9, ITGB8, ITM2B, ITM2C, ITPK1, ITPKA, ITPR1, ITPR2, JAK2, JAKMIP1, JAKMIP2, JAM2, JAM3, JAZF1, JCAD, JPH1, KALRN, KANK1, KANSL3, KAZN, KBTBD12, KCNA1, KCNA2, KCNAB1, KCNB2, KCNC1, KCNC2, KCND2, KCND3, KCNG3, KCNH1, KCNH5, KCNH7, KCNH8, KCNIP1, KCNIP2, KCNIP4, KCNJ6, KCNK1, KCNK10, KCNK2, KCNMA1, KCNMB2, KCNMB4, KCNN2, KCNN3, KCNQ3, KCNQ5, KCNT2, KCTD1, KCTD16, KCTD8, KDM1B, KDM7A, KHDRBS2, KHDRBS3, KIAA0319, KIAA0930, KIAA1217, KIAA1328, KIAA1549, KIAA1671, KIAA1958, KIAA2012, KIDINS220, KIF13A, KIF16B, KIF1B, KIF26B, KIF5C, KIFAP3, KIRREL3, KITLG, KLF12, KLF7, KLHDC8A, KLHL1, KLHL13, KLHL29, KLHL3, KLHL32, KLHL4, KLHL5, L3MBTL3, L3MBTL4, LAMA2, LAMA4, LAMB1, LARGE1, LARP1, LCA5, LCORL, LDLRAD3, LDLRAD4, LGI1, LGR5, LHFPL2, LHFPL3, LHFPL6, LIFR, LIMCH1, LIMS1, LIN28B, LIN7A, LINGO1, LINGO2, LIPA, LIPC, LMBRD1, LMF1, LMO3, LMO4, LMO7, LNPEP, LNX1, LNX2, LONRF2, LOXHD1, LPGAT1, LPP, LRATD1, LRCH1, LRFN2, LRFN5, LRGUK, LRIG1, LRMDA, LRP1B, LRP2BP, LRP8, LRRC1, LRRC39, LRRC3B, LRRC4C, LRRC8B, LRRK1, LRRN2, LRRN3, LRRTM3, LRRTM4, LRTM3, LSAMP, LSS, LTBP1, LUC7L3, LUZP2, LYPD6B, LYST, LZTS1, MACF1, MACROD2, MAGI1, MAGI2, MAGI3, MAL2, MALT1, MAMDC2, MAML2, MAML3, MAMLD1, MAN1A1, MAN1A2, MAN1C1, MAN2A1, MANBA, MAP1B, MAP2K1, MAP3K5, MAP4K4, MAP7, MAPK10, MAPK4, MAPK8, MARCHF1, MARCHF11, MARCHF3, MARCKS, MARK1, MARK4, MAST4, MBD2, MBD5, MBNL2, MBOAT2, MBP, MBTPS1, MCC, MCF2L2, MCHR2, MCTP1, MCTP2, MCU, MDFIC, MDGA1, MDGA2, ME1, ME3, MED12L, MED13L, MED27, MEF2A, MEF2C, MEGF10, MEGF11, MEIS2, MERTK, MET, MFSD11, MGAT4C, MGAT5, MGAT5B, MGLL, MGST1, MICAL2, MICU1, MID1, MINDY2, MITF, MKX, MLIP, MLLT3, MMD2, MME, MMP16, MNAT1, MOB3B, MOBP, MOXD1, MPDZ, MPP7, MPPED2, MRAP2, MREG, MRTFB, MSI2, MSRB3, MT-ATP6, MT-CO1, MT-CO2, MT-CO3, MT-CYB, MT-ND1, MT-ND2, MT-ND3, MT-ND4, MTA3, MTHFD2L, MTMR1, MTSS1, MTUS1, MTUS2, MXI1, MYBPC1, MYH9, MYLIP, MYLK, MYO10, MYO16, MYO1B, MYO1D, MYO5C, MYO6, MYO9B, MYOM2, MYRIP, MYT1L, N4BP2L1, NAA35, NAALAD2, NAALADL2, NACA, NAF1, NALF1, NAPEPLD, NAV3, NBAS, NBEA, NBPF11, NCALD, NCAM2, NCK2, NCKAP5, NCOA3, NCOA7, NCOR2, NDFIP2, NDRG4, NDST3, NEBL, NECAB1, NECTIN3, NEGR1, NEK1, NEK11, NEK7, NELL1, NELL2, NEO1, NETO1, NETO2, NEU3, NEURL1B, NF1, NFASC, NFAT5, NFIA, NFIB, NFIX, NGEF, NGLY1, NHS, NHSL1, NHSL2, NIN, NIPAL3, NKAIN2, NKAIN3, NLGN1, NLGN4X, NLGN4Y, NLK, NMNAT2, NMNAT3, NMT2, NOL4, NOL4L, NOS1AP, NOVA1, NOX4, NPAS3, NPFFR2, NPNT, NPSR1, NPTN, NPTXR, NPY1R, NR1D2, NR2F1, NR3C1, NR3C2, NR4A2, NR4A3, NRCAM, NREP, NRG1, NRG2, NRG3, NRGN, NRP1, NRP2, NRSN1, NRXN1, NRXN3, NSMCE2, NT5DC1, NT5DC3, NTM, NTN4, NTNG1, NTNG2, NTRK2, NTRK3, NUAK1, NUBPL, NUDT4, NUMB, NUP160, NUP93, NWD2, NXPH1, NXPH2, NYAP2, OCA2, OGA, OGT, OLFM1, OLFM2, OLFM3, OLFML2B, OPCML, OPHN1, OPRK1, OPRM1, OSBPL10, OSBPL1A, OSBPL3, OSBPL6, OSBPL9, OSTF1, OTOGL, OTUD3, OVOL2, OXCT1, OXR1, P2RX7, P2RY14, P3H2, PACRG, PACS1, PAG1, PAK1, PAK3, PAK5, PALM2AKAP2, PAM, PAPPA, PAPSS1, PAPSS2, PARD3, PARD3B, PARM1, PARP8, PARVA, PASK, PATJ, PBX1, PBX3, PCBP3, PCCA, PCDH10, PCDH11X, PCDH11Y, PCDH15, PCDH17, PCDH7, PCDH9, PCED1B, PCLO, PCMTD1, PCNX2, PCP4, PCSK2, PCSK5, PCSK6, PDE10A, PDE1A, PDE1C, PDE2A, PDE3A, PDE3B, PDE4A, PDE4B, PDE4D, PDE5A, PDE7A, PDE7B, PDE8A, PDE9A, PDGFC, PDGFD, PDIA5, PDK3, PDLIM1, PDLIM5, PDZD2, PDZRN3, PDZRN4, PELI1, PELI2, PEX5L, PFKP, PFN2, PGAP1, PGBD5, PGCKA1, PHACTR1, PHACTR2, PHACTR3, PHKB, PHLDB2, PHLPP1, PHTF2, PHYHIPL, PI4KA, PID1, PIK3C2A, PIK3C2B, PIK3CB, PIK3R1, PIP5K1B, PITPNC1, PITPNM2, PKD2L1, PKIG, PKNOX2, PKP4, PLA2G4A, PLA2R1, PLAGL1, PLCB1, PLCB4, PLCH1, PLCL1, PLCL2, PLCXD2, PLCXD3, PLD1, PLD5, PLEKHA5, PLEKHA7, PLEKHG1, PLOD2, PLP1, PLPP3, PLPP4, PLPPR1, PLS3, PLXDC2, PLXNA4, PNISR, PNPLA7, PODXL2, POSTN, POU6F2, PPARD, PPARG, PPARGC1A, PPFIA2, PPFIBP1, PPM1E, PPM1K, PPM1L, PPP1R12B, PPP1R14C, PPP1R16B, PPP1R1A, PPP1R21, PPP1R9A, PPP2R2B, PPP2R2D, PPP2R5C, PPP3CA, PPP4R4, PPP6R2, PRAG1, PRB2, PRDM8, PRELID2, PREP, PREX2, PRICKLE1, PRICKLE2, PRKAG2, PRKAR1B, PRKAR2B, PRKCA, PRKCB, PRKCE, PRKCI, PRKCQ, PRKD1, PRKDC, PRKG1, PRKG2, PRKN, PRLR, PRMT2, PRMT8, PRNP, PRR16, PRRX1, PRSS12, PRSS3, PRUNE2, PRXL2A, PSD3, PSMA1, PSME4, PTBP3, PTCH1, PTCHD4, PTGER3, PTGFRN, PTH2R, PTK2, PTK2B, PTK7, PTMA, PTN, PTPDC1, PTPN13, PTPN14, PTPN3, PTPRB, PTPRD, PTPRE, PTPRG, PTPRK, PTPRM, PTPRN2, PTPRO, PTPRQ, PTPRR, PTPRT, PTPRU, PTPRZ1, PUS7L, PXYLP1, QKI, QRFPR, QTMAN, R3HCC1L, R3HDM1, R3HDM2, RAB11A, RAB11FIP3, RAB12, RAB26, RAB27B, RAB28, RAB37, RAB3C, RAB3IP, RABGAP1, RABGAP1L, RAD51B, RALGAPA2, RALGPS1, RALGPS2, RALYL, RANBP17, RAP1GAP2, RAP1GDS1, RAPGEF1, RAPGEF2, RAPGEF4, RAPGEF5, RAPH1, RARB, RASA2, RASAL2, RASGEF1C, RASGRF2, RASGRP1, RASSF3, RASSF4, RASSF8, RB1, RBFOX1, RBFOX3, RBM20, RBMS1, RBMS3, RCAN2, RCAN3, RCSD1, REDIC1, REEP3, RELN, RERG, RETREG1, REV3L, RFC3, RFTN1, RFX2, RFX3, RGL1, RGMA, RGS12, RGS6, RGS7, RGS9, RHBDL3, RHOBTB1, RHOBTB2, RHOBTB3, RHOJ, RICTOR, RIMBP2, RIMKLB, RIMS1, RIMS2, RIMS3, RIN2, RIPOR2, RIT2, RMDN2, RNF130, RNF144A, RNF150, RNF152, RNF157, RNF182, RNF19A, RNF220, RNLS, ROBO1, ROBO2, ROBO3, ROCK2, ROR1, ROR2, RORA, RORB, RPE, RPH3A, RPL11, RPL12, RPL13, RPL14, RPL23, RPL24, RPL26, RPL31, RPL34, RPL37, RPL37A, RPL41, RPL6, RPLP1, RPS24, RPS25, RPS27A, RPS6KA2, RPS6KA3, RPS6KA5, RPS6KA6, RPS6KC1, RRAS2, RSPO2, RSPO3, RSRP1, RTN1, RTN3, RTN4, RTTN, RUNX1T1, RUNX2, RXFP1, RYBP, RYK, RYR2, RYR3, S100PBP, S100Z, SACS, SAMD3, SAMD4A, SAMD5, SANBR, SASH1, SATB1, SATB2, SCAPER, SCD5, SCG3, SCLT1, SCN1A, SCN1B, SCN3A, SCN7A, SCN8A, SCN9A, SCPEP1, SCYL2, SDCCAG8, SDK1, SDK2, SEC24D, SEL1L3, SEMA3A, SEMA3C, SEMA3D, SEMA3E, SEMA5A, SEMA5B, SEMA6A, SEMA6D, SENP6, SENP7, SEPTIN1, SEPTIN11, SEPTIN6, SEPTIN7, SERPINE2, SERPINI1, SESN3, SESTD1, SETBP1, SEZ6, SEZ6L, SFMBT2, SFXN5, SGCD, SGCG, SGCZ, SGIP1, SGK1, SGK3, SGMS1, SGPL1, SGPP2, SGSM1, SH3D19, SH3GL2, SH3GL3, SH3KBP1, SH3PXD2A, SH3RF1, SH3RF2, SH3RF3, SHC3, SHC4, SHISA6, SHISA9, SHROOM3, SHTN1, SIDT1, SIK2, SIK3, SIPA1L1, SIPA1L2, SKAP1, SKAP2, SKIC3, SLAIN2, SLC12A2, SLC12A8, SLC16A10, SLC16A7, SLC18B1, SLC1A1, SLC1A2, SLC1A3, SLC20A1, SLC22A10, SLC22A23, SLC22A24, SLC22A25, SLC22A6, SLC22A8, SLC22A9, SLC23A2, SLC24A2, SLC24A3, SLC24A4, SLC25A13, SLC26A4, SLC2A13, SLC30A3, SLC30A4, SLC35F1, SLC35F3, SLC35F4, SLC35F5, SLC36A1, SLC38A1, SLC38A11, SLC38A6, SLC39A10, SLC39A11, SLC41A2, SLC44A1, SLC44A5, SLC4A4, SLC4A8, SLC5A8, SLC60A1, SLC6A1, SLC6A17, SLC7A8, SLC8A1, SLC8A3, SLC8B1, SLC9A9, SLC9C1, SLCO2A1, SLCO3A1, SLF1, SLIT1, SLIT2, SLIT3, SLITRK5, SLX4IP, SMAD3, SMAP1, SMARCA2, SMARCC1, SMARCD3, SMG6, SMIM17, SMURF1, SMYD1, SMYD2, SMYD3, SNAP25, SNCA, SNCAIP, SND1, SNED1, SNRPN, SNTB1, SNTB2, SNTG1, SNTG2, SNX25, SOBP, SOCS5, SORBS1, SORBS2, SORCS1, SORCS2, SORCS3, SORL1, SOS1, SOX5, SOX6, SPAG16, SPAG6, SPARCL1, SPATA6L, SPATS2, SPATS2L, SPECC1, SPEF2, SPHKAP, SPIDR, SPOCK1, SPOCK3, SPON1, SPOPL, SPRED1, SPTBN1, SPTSSB, SQLE, SRCIN1, SREBF2, SRGAP1, SRGAP2, SRGAP2B, SRGAP3, SRPK1, SRPK2, SRRM4, SSBP2, SSBP3, SSTR2, ST18, ST3GAL1, ST3GAL5, ST3GAL6, ST6GAL1, ST6GAL2, ST6GALNAC3, ST6GALNAC5, ST7, ST8SIA1, ST8SIA3, ST8SIA4, ST8SIA5, STAC2, STAG1, STAMBPL1, STARD13, STAT3, STAT4, STAU2, STEAP2, STIM1, STK32B, STK32C, STK38L, STK39, STMN1, STMN2, STOX2, STPG2, STRADB, STRBP, STT3B, STUM, STX18, STX1A, STX8, STXBP1, STXBP4, STXBP5, STXBP5L, STXBP6, SUB1, SUCLA2, SULF1, SULF2, SUPT3H, SUSD1, SUSD4, SV2B, SVOP, SWAP70, SYBU, SYN2, SYN3, SYNDIG1, SYNJ1, SYNJ2, SYNPO2, SYNPR, SYT1, SYT10, SYT14, SYT17, SYT6, SYT7, SYT9, SYTL2, TACC1, TAFA1, TAFA2, TAFA5, TANC2, TBC1D1, TBC1D22A, TBC1D4, TBCD, TBK1, TBL1X, TBR1, TCAIM, TCERG1L, TCF12, TCF20, TCF4, TCF7L2, TDO2, TEAD1, TENM1, TENM2, TENM3, TENM4, TESC, TESK2, TESPA1, TET2, TEX2, TGFB2, THEMIS, THRB, THSD7A, THSD7B, THUMPD2, TIAM1, TIAM2, TIGAR, TIMP2, TIMP3, TLE4, TLK1, TLL1, TLN2, TM7SF3, TMEFF2, TMEM108, TMEM117, TMEM131, TMEM131L, TMEM132B, TMEM132C, TMEM132D, TMEM144, TMEM150C, TMEM163, TMEM178A, TMEM178B, TMEM196, TMEM200A, TMEM232, TMEM244, TMEM59L, TMEM64, TMEM65, TMOD1, TMOD2, TMSB10, TMTC1, TMTC2, TMTC4, TNFRSF19, TNIK, TNNT2, TNR, TNRC6A, TNRC6B, TOM1L1, TOP6BL, TOX, TOX2, TOX3, TPBG, TPD52, TPD52L1, TPK1, TPMT, TPP2, TPST1, TPT1, TRABD2A, TRAK1, TRAM2, TRANK1, TRAPPC9, TRDMT1, TRERF1, TRHDE, TRIB2, TRIM2, TRIM22, TRIM37, TRIM44, TRIM5, TRIM54, TRIO, TRMT9B, TRPC3, TRPC4, TRPC5, TRPC6, TRPC7, TRPM2, TRPM3, TRPM7, TRPS1, TSGA10, TSHZ1, TSHZ2, TSHZ3, TSPAN13, TSPAN18, TSPAN5, TSPAN9, TSPOAP1, TTBK2, TTC28, TTC3, TTC39B, TTC39C, TTC6, TTC7B, TTLL11, TTLL7, TTN, TUB, TUBA1B, TULP4, TUSC3, TUT4, TWIST2, TXK, TYRO3, TYW1, TYW1B, UBAC2, UBE2E2, UBE2E3, UBE2QL1, UBE3A, UBE3D, UBE4B, ULK2, UMAD1, UNC13A, UNC13B, UNC13C, UNC5C, UNC5D, UPP2, UQCRB, USP12, USP24, USP3, USP33, USP43, USP54, USP6NL, UST, UTRN, VAT1L, VAV2, VCAN, VEGFC, VGLL4, VIPR2, VKORC1L1, VOPP1, VPS13A, VPS13C, VPS13D, VPS41, VPS50, VSNL1, VSTM2A, VSTM2B, VWA3A, VWA8, VWC2, VWC2L, WAC, WASF1, WASF3, WBP1L, WDPCP, WDR19, WIPF2, WLS, WNT3, WSB1, WSCD2, WWC2, WWOX, WWP1, XKR4, XKR6, XKR7, XPO1, XYLT1, YPEL2, ZBBX, ZBTB16, ZBTB20, ZBTB46, ZBTB7C, ZC3H14, ZDHHC14, ZDHHC17, ZDHHC2, ZEB1, ZEB2, ZFAND4, ZFHX2, ZFHX3, ZFP64, ZFPM2, ZFR, ZFR2, ZFYVE28, ZFYVE9, ZHX2, ZMAT4, ZMYND8, ZNF235, ZNF292, ZNF365, ZNF385B, ZNF385D, ZNF423, ZNF483, ZNF516, ZNF518A, ZNF536, ZNF589, ZNF608, ZNF675, ZNF697, ZNF704, ZNF804A, ZNF804B, ZNF827, ZNF831, ZNF98, ZRANB3, ZSWIM6

Column: media-18.xlsx-SuppTable15b_ExcRHIvCtrl-Gene
Genes (276): ABCB1, ABI2, ADGRL2, ADGRV1, AEBP2, AGAP1, ANKRD30BL, ANKRD36B, ANKRD36C, ANKUB1, ARHGEF28, ARL15, ARL17B, ARPP19, ASTN2, ATP2B1, ATP2B4, BASP1, BCL2L14, BICD1, CACNA1A, CACNA1B, CACNA1C, CACNA2D1, CACNB4, CADM1, CALM1, CALM2, CAMK2D, CAMK2G, CAMK2N1, CAMK4, CAP2, CBLN2, CCDC171, CCDC3, CCDC88A, CCNH, CDH12, CDH18, CDH4, CDH9, CDHR3, CELF4, CERS4, CGGBP1, CHD9, CHN1, CHRM3, CHST9, CLIP2, CLSTN2, CNTN5, CNTNAP2, CNTNAP5, COL5A2, CPNE4, CREG2, CRIM1, CRLF3, CTNNA3, DCC, DGKB, DIAPH2, DLC1, DNAH14, DNAH6, DOK6, DPP10, DST, DTNA, DYNC1I1, EIF1, ELAVL2, ENC1, ENTREP2, EPB41L2, EPHA5, ERBB4, ETV5, FAM135B, FHIT, FILIP1L, FLRT2, FMN1, FOXN3, FSTL4, FSTL5, GABRG3, GALNT13, GALNTL6, GAREM1, GHR, GLCE, GNAL, GPC6, GRIA4, GRID2, GRIP1, GRM3, GRM8, HIVEP2, HIVEP3, HOMER1, HOPX, HS6ST3, IL1RAPL1, IL1RAPL2, IL7, INPP4B, KAZN, KCND2, KCNH7, KCNQ3, KCTD1, KCTD16, KCTD8, KIAA1217, KIAA1549L, KLHL29, L3MBTL4, LAMA2, LARGE1, LCA5, LHFPL6, LMO4, LRMDA, LRP1B, LRRC4C, LRRC8B, LRRTM3, LRRTM4, LRTM1, LSAMP, MACF1, MACROD2, MAGI3, MAN1A1, MARCHF1, MBOAT2, MCF2L2, MCTP1, MEIS2, MGST1, MLIP, MT-ATP6, MT-ND3, MTSS1, MYRIP, NCOA1, NDST3, NECTIN3, NELL1, NLK, NOVA1, NRG1, NRGN, NTNG1, OLFM1, OPCML, P2RY12, P2RY14, P4HA3, PCDH11Y, PCDH15, PCDH7, PDE3B, PDE5A, PDE7B, PDGFD, PDXDC1, PDZD2, PDZRN4, PID1, PIK3R1, PLCB1, PLCH1, PLXDC2, PNPLA7, POU6F2, PPFIA2, PRICKLE1, PRKAG2, PRKCA, PRKD1, PRR16, PRSS51, PRUNE2, PTGR1, PTPRK, PTPRM, PTPRO, PTPRR, PTPRT, RAB11A, RAB27B, RAP1GAP2, RAPH1, RASGRF2, RCAN2, REDIC1, RERG, RFTN1, RGS7, RHBDL3, RIT2, ROBO1, ROBO2, RORA, RORB, RPL26, RPLP1, RPLP2, RPS27A, RTN4, RXFP1, RYR2, SCAI, SCAPER, SDK1, SELENOW, SEMA3A, SERPINE2, SFMBT2, SGCZ, SGSM1, SHC3, SIPA1L1, SLC22A10, SLC22A24, SLC22A25, SLC24A2, SLC35F1, SLC44A5, SLIT1, SMAP1, SNAP91, SNED1, SNTG1, SORBS2, SOS1, SOX5, SPOCK1, SPRED1, SPRED2, SRRM3, ST6GALNAC3, STRADB, STXBP6, SUMF1, SV2B, SYNPR, TAFA1, TANC2, TENM3, TENM4, TESPA1, TFDP2, THSD7A, TIAM1, TMEFF2, TMEM132C, TMEM178B, TMTC2, TNIK, TNRC6A, TOMM20, TOX, TRIM9, TSHZ2, UBE3A, WWOX, ZEB1, ZFPM2, ZFYVE28, ZNF804A

Column: media-18.xlsx-SuppTable15c_ExcCTEvCtrl-Gene; media-19.xlsx-SuppTable16c_InhCTEvCtrl-Gene
Genes (196): ABCB1, ADCY9, AEBP2, AFF3, AGAP1, ANKRD30BL, ANKRD36, ANKRD36C, ANKUB1, ARL15, ARPP19, ASTN2, ATP2B1, BASP1, BCL2L14, BICD1, BNIP3L, CACNA1A, CACNA1B, CACNA1C, CADM1, CADPS, CALM1, CALM2, CAMK2D, CAMK2G, CAMK2N1, CCDC3, CCDC88A, CCND3, CDH10, CDH12, CDH9, CELF4, CERS4, CGGBP1, CHST9, CLIP2, CLSTN2, CNTN5, CNTNAP2, CREG2, CRLF3, CTIF, CTNNA3, DCC, DNAH14, DNAH6, DOCK2, DPP10, DRC2, DYNC1I1, ELAVL3, ENC1, ENTREP2, ETV5, FILIP1L, FLRT2, FMN1, GALNT13, GALNTL6, GNAS, GPC6, GPSM2, GRIN1, GRIP1, GRK3, GRM3, GRM8, HIVEP3, HS3ST4, HS6ST3, HSPA12A, IGSF10, IL7, INPP4B, KAZN, KCNB2, KCND2, KCNH5, KCNQ3, KIAA1217, KLHL28, KLHL29, KSR2, LCA5, LHFPL6, LRP1B, LRRC4C, LRTM1, LSAMP, MACF1, MACROD2, MAGI3, MAK, MAML3, MAN1A1, MAPK10, MARCHF1, MCF2L2, MCTP1, MGST1, MKLN1, MLIP, MROH1, MT-ATP6, MT-ND3, MTCP1, MYRIP, MYT1L, NEK1, NLK, NOVA1, NRG1, OLFM1, OPCML, OPRM1, OTOGL, P2RY12, P2RY14, P4HA3, PCDH7, PDE5A, PDXDC1, PDZRN4, POU6F2, PPP2R3A, PRKAG2, PRSS51, PRUNE2, PTGR1, PTPRK, PTPRN2, PTPRT, RAB11A, RAD9A, RAP1GAP2, RAPH1, RBFOX3, REDIC1, RERG, RFTN1, RFX4, RHBDL3, RHD, RIT2, RORA, RORB, RSRP1, RTN4, RYR2, SCAPER, SDK1, SEMA3A, SGSM1, SHOC1, SLC22A24, SLC22A25, SLC24A2, SLC35F1, SLC35F3, SLF1, SLIT1, SNAP91, SNED1, SNRPN, SNTG1, SOX5, SPAG16, SPARCL1, SPOCK1, SPOCK3, SPRED1, SPRED2, SRRM3, SRSF7, STRADB, SYN3, SYNPR, TENM4, TESPA1, TFDP2, THSD7A, TIMP3, TNRC6A, TOMM20, TOX, TSHZ2, TTC7B, UBE3A, UBE4B, VPS53, WSB1, ZEB1, ZFPM2, ZFYVE28

Column: media-18.xlsx-SuppTable15d_ExcCTEvRHI-Gene
Genes (29): ANKRD36B, ARL17B, ATRNL1, CBLN2, CCBE1, CNTN5, ERBB4, HS3ST4, KCND2, LRRTM3, MAN1A1, MEIS2, MLIP, NDST3, NELL1, NRG1, PEBP1, PLCB1, PTPRO, QKI, RBFOX3, RPS27A, SGCZ, SLC1A2, SLC8A1, SPARCL1, WWOX, ZDHHC11B, ZEB1

Column: media-18.xlsx-SuppTable15e_ExcCTERHIvCtrl-Gene
Genes (205): ABCB1, ADGRL2, AEBP2, AGAP1, ANKRD30BL, ANKRD36B, ANKRD36C, ANKUB1, ARL15, ARL17B, ARPP19, ASTN2, ATP2B1, BASP1, BCL2L14, BICD1, CACNA1A, CACNA1B, CACNA1C, CADM1, CALM1, CALM2, CAMK2D, CAMK2G, CAMK2N1, CAMK4, CCDC171, CCDC3, CCDC88A, CCND3, CCNH, CDH12, CDH9, CDHR3, CELF4, CERS4, CGGBP1, CHST9, CLIP2, CLSTN2, CNTN5, CNTNAP2, CNTNAP5, CREG2, CRLF3, CTNNA3, DCC, DNAH14, DNAH6, DOK6, DPP10, DRC2, DST, DYNC1I1, ELAVL3, ENC1, ENTREP2, ETV5, FHIT, FILIP1L, FLRT2, FMN1, FOXN3, FSTL5, GALNT13, GALNTL6, GHR, GNAL, GPC6, GPSM2, GRIA4, GRIN1, GRIP1, GRM3, GRM8, HIVEP3, HOMER1, HS6ST3, HSPA12A, IGSF10, IL7, INPP4B, KAZN, KCNB2, KCND2, KCNH5, KCNH7, KCNQ3, KIAA1217, KLHL28, KLHL29, L3MBTL4, LAMA2, LCA5, LHFPL6, LMO4, LRP1B, LRRC4C, LRRTM4, LRTM1, LSAMP, MACF1, MACROD2, MAGI3, MAK, MAML3, MAN1A1, MARCHF1, MCF2L2, MCTP1, MEIS2, MGST1, MLIP, MT-ATP6, MT-ND3, MTCP1, MYRIP, NDST3, NECTIN3, NEK1, NELL1, NLK, NOVA1, NRG1, NRGN, OLFM1, OPCML, OTOGL, P2RY12, P2RY14, P4HA3, PCDH7, PDE5A, PDE7B, PDXDC1, PDZD2, PDZRN4, PID1, PLCB1, POU6F2, PRKAG2, PRKCA, PRSS51, PRUNE2, PTGR1, PTPRK, PTPRN2, PTPRT, RAB11A, RAB27B, RAP1GAP2, RAPH1, RBFOX3, REDIC1, RERG, RFTN1, RHBDL3, RIT2, ROBO1, ROBO2, RORA, RORB, RSRP1, RTN4, RYR2, SCAPER, SDK1, SEMA3A, SERPINE2, SGSM1, SLC22A24, SLC22A25, SLC24A2, SLC35F1, SLIT1, SNAP91, SNED1, SNRPN, SNTG1, SOX5, SPARCL1, SPOCK1, SPOCK3, SPRED1, SPRED2, SRRM3, STRADB, STXBP6, SYNPR, TENM4, TESPA1, TFDP2, THSD7A, TIMP3, TNRC6A, TOMM20, TOX, TSHZ2, UBE3A, WSB1, WWOX, ZEB1, ZFPM2, ZFYVE28, ZNF804A

Column: media-18.xlsx-SuppTable15f_L23CUX2LAMP5-Gene
Genes (152): ABCB1, ADAMTS2, ADCY9, AEBP2, AFF3, AGAP1, AMPH, ANKRD30BL, ANKRD36, ANKRD36B, ANKRD36C, ANKUB1, ANO3, ARL15, ARL17B, ARPP19, BASP1, BCL2L14, CABP1, CADM1, CALM1, CALM2, CAMK2D, CAMK2N1, CCND3, CDH12, CEP126, CGGBP1, CHST9, CLSTN2, CNTN5, CNTNAP5, CRLF3, CTNNA3, DCDC1, DGKG, DOCK2, DPYD, DRC2, DYNC1I1, EIF1, ENC1, ERC1, ETV5, FILIP1L, FMN1, GPSM2, GRK3, HIVEP3, HSPA12A, HTR1E, IGF1R, IGSF10, IL7, INPP4B, JAK2, KAZN, KCNH5, KCNQ3, KIF13A, KLHL29, KSR2, LAMA2, LCA5, LRRC4C, LRTM1, MACROD2, MAGI3, MAML2, MAML3, MARCHF1, MCF2L2, MCTP1, MGST1, MKLN1, MLIP, MT-ATP6, MT-CO1, MT-CYB, MT-ND3, MYOM2, MYRIP, NCOA1, NEK11, NELL1, NRG1, NRGN, NRP1, OPCML, OPRM1, OTOGL, P2RY12, P2RY14, PCDH11Y, PDE5A, PDGFD, PDXDC1, PDZRN4, PLCB1, PLXDC2, PPP2R3A, PRKAG2, PRSS51, PTGR1, PTMA, PTPRK, PTPRT, RAB11A, RAD9A, RALYL, RAPH1, REDIC1, RERG, RFX3, RIT2, RORA, RPLP2, RPS6KC1, RTN4, SCAPER, SDK1, SGCD, SIPA1L3, SLC22A24, SLC22A25, SLIT1, SNAP91, SNED1, SNTG1, SORBS2, SOX5, SPARCL1, SPOCK1, SPOCK3, SPRED1, SPRED2, SRRM3, ST6GALNAC5, STRADB, SYN3, TENM3, TENM4, TFDP2, THSD7A, TJP1, TMTC1, TRPC6, TRPM3, UBE3A, USP9Y, WIPF3, ZEB1

Column: media-18.xlsx-SuppTable15g_L24CUX2COL5A2-Gene
Genes (229): ABCB1, ABHD2, ABI2, ABLIM2, ACTR2, ADAMTS2, ADCY9, ADGRV1, AEBP2, AFF3, AGAP1, AKAP8L, ANGPT2, ANKRD30BL, ANKRD36, ANKRD36B, ANKRD36C, ANKUB1, ARL15, ARL17B, ARPP19, ATP2B1, ATP2B4, ATXN7L1, BASP1, BCL2L14, CA10, CACNA1A, CACNA1B, CACNA1C, CACNA2D3, CADM1, CALM1, CALM2, CAMK2G, CAMK2N1, CCDC141, CCDC171, CCDC3, CCDC88A, CCDC92, CCNH, CDH12, CDH13, CDH4, CDHR3, CELF4, CERS4, CGGBP1, CHST9, CLIP2, CLSTN2, CNGB1, CNTN5, CREG2, CRLF3, CTIF, CTNNA3, CUX1, CUX2, DCC, DDX5, DGKG, DNAH14, DNAH6, DNER, DRC2, ECE1, ELAVL3, ENC1, ENO4, ENTREP2, FBXW7, FGF1, FILIP1L, FOXN3, FRMD4A, FSTL5, GALNT13, GAP43, GLCE, GLS, GPC6, GRID2, GRIN1, GRM8, GSE1, GTF2IRD1, GULP1, HIVEP3, HOMER1, HSPA12A, IGF1R, IGSF10, IL7, KAZN, KCND3, KCNMB2, KCNQ3, KCTD8, KIAA1217, KLHL28, KLHL29, KSR2, L3MBTL4, LAMA2, LCORL, LHFPL6, LMO4, LRMDA, LRRC4C, LRTM1, MACF1, MACROD2, MAK, MAN1A1, MAN1C1, MCF2L2, MGAT5B, MGST1, MLIP, MT-ATP6, MT-CO1, MT-CYB, MT-ND3, MTCP1, MTUS2, MYRIP, MYT1L, NEK1, NELL1, NLK, NOVA1, NRG1, NRGN, NRN1, OLFM1, OTOGL, P2RY12, P2RY14, P4HA3, PCDH7, PCSK2, PDE4B, PDE5A, PDE7B, PDXDC1, PDZD2, PDZRN4, PEX5L, PIK3R1, PLCB1, PLCH1, PRKAG2, PRSS51, PRUNE2, PTGR1, PTPRK, PTPRN2, PTPRT, RAB11A, RAD9A, RAP1GAP2, RAPH1, RARRES1, RBFOX3, RCAN2, REDIC1, RERG, RFTN1, RFX4, RGS4, RHBDL3, RIT2, RNF130, ROBO1, ROBO2, RORA, RORB, RPS6KA5, RTN4, SCAI, SCAPER, SELENOW, SGSM1, SH3PXD2A, SLC24A2, SLCO3A1, SLF1, SLIT1, SNAP91, SNED1, SNRPN, SNTG1, SOX5, SPARCL1, SPOCK1, SPRED1, SPRED2, SPTBN4, SRRM3, SRSF7, STRADB, SUMF1, SV2B, SYN3, SYNPR, TENM4, TESPA1, TFDP2, TIMP3, TMEM132C, TMEM132D, TMTC1, TNRC6B, TOMM20, TOP6BL, TRPM3, TSHZ2, TTC7B, UBE3A, VPS53, WIPF3, WSB1, ZEB1, ZFPM2, ZFR2, ZFYVE28, ZNF780B

Column: media-18.xlsx-SuppTable15h_L45RORBGABRG1-Gene
Genes (163): ABCB1, ABLIM2, ADCY9, ANKRD30BL, ANKUB1, ANXA1, ASIC2, ATG7, BASP1, BCL2, BCL2L14, BNIP3L, BRINP1, BRINP3, CACNA1A, CACNA1B, CALM1, CALM2, CALM3, CCNI, CCSER1, CDK14, CGGBP1, CHST9, CLIP2, CLSTN2, COL12A1, CREG2, CRLF3, CRTC1, CTNNA3, CUX1, DDX5, DNAH6, DOK6, EIF1, ENSA, EPB41, EXT1, FBXW7, FILIP1L, GAP43, GLS, GNAS, GPC6, GPM6B, GPR158, GPSM2, GRIA1, GRIN1, HCN1, HHIP, HIVEP2, HSD17B12, IL1RAPL1, IL7, IMMP2L, IQCJ-SCHIP1, KANSL1L, KLHL28, LINC02210-CRHR1, LMO4, LRRC4C, LRRTM4, LRTM3, MACROD2, MAK, MGAT5B, MGST1, MLIP, MT-ND3, MTCP1, MYT1L, NCALD, NCAM2, NLK, NOVA1, NRGN, NRN1, NRSN1, NRXN3, OLFM1, OPRM1, OTOGL, P2RY14, P4HA3, PCDH11Y, PDE1A, PDE5A, PDXDC1, PDZRN4, PFN2, PHLDB2, PIK3R1, PLXDC2, PNPLA7, PRKAG2, PRSS51, PTGR1, PTPRK, PTPRN2, PTPRT, RAB11A, RAP1GAP2, RASA1, RBFOX3, REDIC1, RFX3, RGS4, RGS6, RHBDL3, RHOBTB2, ROBO2, RPS6KA2, SCAPER, SCN9A, SELENOW, SEPTIN7, SGCD, SGSM1, SHISA9, SIPA1L3, SLC22A24, SLC22A25, SLC22A6, SLC22A8, SLC35F3, SLC38A11, SLC3A1, SLC44A5, SLC5A4, SLCO3A1, SNED1, SPRED1, SPRED2, SRRM2, SRRM3, ST6GAL2, STMN1, STMN2, STRADB, SV2B, SYN3, THY1, TIMP3, TMEM132D, TMEM179, TMSB10, TOP6BL, TRIM9, TTC9B, TTN, TUBA1B, UBE3A, UGP2, UNC13C, UST, VPS53, WSB1, WWOX, ZNF385D, ZNF804B, ZNF91

Column: media-18.xlsx-SuppTable15i_L45RORBMME-Gene
Genes (259): ABCB1, ABR, ACTN1, ACTR2, ADAMTS16, ADCY9, ADGRL1, AEBP2, AGAP1, AKAP8L, ALCAM, ANKRD30BL, ANKRD36, ANKRD36B, ANKRD36C, ANKUB1, ARHGAP20, ARL15, ARMC9, ASIC2, ATG7, ATP2B4, B4GALNT3, BASP1, BCL2L14, BEX3, BMPER, BNIP3L, BRINP1, CA10, CACNA1A, CACNA1B, CACNA1C, CACNA2D3, CADM1, CADPS, CALM1, CALM2, CALN1, CAMK1D, CBLN2, CCDC171, CCNI, CCNY, CDH13, CDHR3, CERS4, CERS6, CGGBP1, CLIP2, CLSTN2, CMIP, CNR1, CNTN1, COBL, COL22A1, CRLF3, CRTC1, CSGALNACT1, CTIF, CTNNA3, CUX2, DAPK1, DCDC1, DGKB, DGKG, DPP6, DTNB, DUSP16, ELAVL3, ENSA, EPHB6, ETV5, EXT1, FAM13A, FBXW7, FGF1, FGF14, FILIP1L, FOXN3, FOXP2, GALNT16, GALNT18, GALNTL6, GPSM2, GRID1, GRID2, GRIK4, GRIN1, GSE1, GTF2IRD1, HDAC9, HHIP, HIVEP3, HMGCS1, HSD17B12, HSPA12A, HTR1E, IDS, IL1RAP, IL7, INPP4B, IQCJ-SCHIP1, IQSEC1, KANSL1L, KCNAB1, KCTD8, KIF13A, KIRREL3, KLHL28, KLHL29, KSR2, LAMA2, LCA5, LINC02210-CRHR1, LMO4, LRBA, LRRK1, LRRN3, LRRTM3, LRTM1, LRTM3, MACF1, MACROD2, MAK, MAN1C1, MAPK10, MCF2L2, MCTP1, MGAT5B, MGST1, MICAL3, MKLN1, MSMO1, MT-ND2, MT-ND3, MTCP1, MTUS2, MYRIP, MYT1L, NCALD, NFASC, NFIC, NMNAT2, NOVA1, NPIPB5, NREP, NRG1, NRN1, OLFM1, OPCML, OPRM1, OTOGL, P2RY12, P2RY14, P4HA3, PCDH11X, PCDH11Y, PDE4DIP, PDE5A, PDXDC1, PHLDB2, PIK3R1, PLXDC2, PLXNA2, PNISR, PNPLA7, PPP1R16B, PPP2R3A, PRKAG2, PRKCE, PRSS51, PRUNE2, PTCHD4, PTGR1, PTPRK, PTPRN2, R3HDM2, RAB11A, RAP1GAP2, RAPH1, RBFOX1, RBFOX3, REDIC1, RFC3, RFX3, RGS6, RHBDL3, RIT2, ROBO2, RORA, RPA3, RPL37A, RPS6KA2, RPS6KA5, RTN4RL1, RUNX2, SCAPER, SCN1A, SELENOW, SEPTIN7, SEPTIN9, SGSM1, SH3PXD2A, SHANK2, SHC3, SHISA9, SHOC1, SIPA1L3, SLC24A2, SLC35F3, SLC5A4, SLC8A3, SLIT1, SLIT3, SNAP91, SNED1, SNTG2, SPIDR, SPRED1, SPRED2, SPTBN4, SRRM2, SRRM3, ST6GAL2, STMN1, STRADB, STXBP5, SUFU, SUMF1, SUSD4, SV2B, SYN3, SYNPR, TBL1XR1, TIAM1, TJP1, TMEM108, TMTC2, TNRC18, TNRC6A, TNRC6B, TOP6BL, TRPM3, TSBP1, TTC6, TTC9B, TUBA1B, UBE3A, UNC13C, VPS13D, VPS53, VWA3A, VWC2, WSB1, WWOX, ZFYVE28, ZNF804B, ZPBP
